Source: Rummagene, which extracts columns of genes from supplementary tables. Genes are given as human symbols even where the study used another organism, and not in the table's order.

Genes (5): POFUT3, FUT4, FUT8, FUT9, FUT3
Column: 13075_2022_2776_MOESM1_ESM.docx-0-Symbol_Name
Caption: cartilage tissue was extracted by TRI Reagent (Sigma) according to the manufacturer’s protocol. Then, **1**  Additional file 1: Table S1. The information of primers for Real-Time PCR

Paper: PMC9052622
